Gene lists read by software from the paper's tables and supplementary files (Rummagene). Names were converted to human gene symbols, whatever the organism studied; row order is not kept.

Genes (25): VCL PANK3 ID1 PRORP TP53RK BCL2L1 DUSP5 FOSL2 PRPF6 KNSTRN EXD1 PCDHGC5 SRSF5 PPP2R3C CNNM2 TIA1 GCH1 HNRNPF TPM1 SQSTM1 CEBPB SPAG4 ATE1 LONP2 ID2
Column: 1471-2164-15-89-S1.pdf-1-Gene_Name
Caption: genome assembly (MonDom5). The two marks of activation (MOAs) examined, H3K4me3 and H3K9Ac, gave 79,4**1**  Additional file 1Supplemental Tables  Click here for file

Genes (31): EIF1 CAVIN1 LMNA GCLC DSTN MAT2A XRN2 PTGS2 HAS3 POLG2 BAG2 VAMP2 ALDH9A1 PPP1R15B KDM3A FERMT1 MORN2 CEP95 FAM20A ELP3 MAPK14 MEIS1 B3GALNT2 IMMT RPRML CYP1B1 MARK1 RTN4 NAGK CDC42BPA DDX5
Column: 1471-2164-15-89-S1.pdf-2-HK2
Caption: genome assembly (MonDom5). The two marks of activation (MOAs) examined, H3K4me3 and H3K9Ac, gave 79,4**1**  Additional file 1Supplemental Tables  Click here for file

Genes (27): F3 ENC1 HACL2 SYBU MCL1 TGIF1 RPRD1A IRX2 TBX15 NR2F1 FBXO4 JUNB DAPK3 PYCR3 CEBPD WSB1 SNX18 TMEM70 CNN3 MYC JPH1 RIOK2 LIPG UBC KCNK9 NADK2 PABPC1
Column: 1471-2164-15-89-S1.pdf-3-IRAK1BP1
Caption: genome assembly (MonDom5). The two marks of activation (MOAs) examined, H3K4me3 and H3K9Ac, gave 79,4**1**  Additional file 1Supplemental Tables  Click here for file

Genes (30): CSTB IFIH1 PDK3 NFKBIZ SEC31A IFT57 C11orf65 ID3 IGFBP7 PPIH UBXN4 SEPSECS WT1 PCDH7 PICALM TMEM160 GCA TMEM165 RUNX1 DCUN1D5 C2orf69 MORC2 PCF11 TNFRSF25 COPB1 GSK3B GLS ADM CCDC110 MTX2
Column: 1471-2164-15-89-S1.pdf-4-Unnamed_0
Caption: genome assembly (MonDom5). The two marks of activation (MOAs) examined, H3K4me3 and H3K9Ac, gave 79,4**1**  Additional file 1Supplemental Tables  Click here for file

Genes (25): CYTH3 KLRG2 GDA PFKP ANKFY1 STAM SLC38A2 UGCG WNK1 CCND2 VIM TWIST1 DUSP6 GAS1 BHLHE40 IGF2R NDUFV1 CLK1 FN1 COPG2 MTMR14 KLHL42 CCNL1 COL4A1 BAMBI
Column: 1471-2164-15-89-S1.pdf-5-NXNL2
Caption: genome assembly (MonDom5). The two marks of activation (MOAs) examined, H3K4me3 and H3K9Ac, gave 79,4**1**  Additional file 1Supplemental Tables  Click here for file

Paper: PMC3912494
